Gene lists read by software from the paper's tables and supplementary files (Rummagene). Names were converted to human gene symbols, whatever the organism studied; row order is not kept.

Genes (8): HSP90B1, GAPDH, TJP1, EIF2AK3, HSPA5, CLDN5, BCL2, ATF6
Column: 13287_2022_Article_2963.nxml--Antibodies
Caption: a polyvinylidene difluoride (PVDF) membrane. Then, the membranes were blocked in 5% BSA for **1**  Primary antibodies used for Western blot analysisCaspase-3p-AKTBcl-2Baxoccludinp-PERKPERKATF6p-IRE1αIRE1αGAPDHZO-1claudin-5GRP78GRP94

Paper: PMC9281104
